Paper: PMC9886283 (part 120 of 238)
Gene lists read by software from the paper's tables and supplementary files (Rummagene). Names were converted to human gene symbols, whatever the organism studied; row order is not kept.

Column: Table1.XLSX-target_module_dn_symbol-Unnamed_76
Caption: Click here for additional data file
Genes (2388): A2M A4GALT AAGAB AAK1 AARS1 ABCA2 ABCA3 ABCC10 ABCD1 ABCD4 ABCE1 ABCF3 ABHD10 ABHD17B ACACA ACADSB ACADVL ACAT1 ACBD3 ACIN1 ACKR4 ACLY ACO1 ACOT13 ACOT9 ACTB ACTG2 ACTN2 ACTN3 ACTN4 ACTR10 ACTR1A ACTR5 ACVR1 ACVRL1 ADA2 ADAM15 ADAM19 ADAM8 ADAMTS1 ADAMTS2 ADAMTSL3 ADAP2 ADCY3 ADCY7 ADCY8 ADD3 ADGRA2 ADGRA3 ADGRL4 ADH1A ADH5 ADI1 ADM ADNP ADORA2B ADPRM AFAP1 AFF4 AGA AGER AGO2 AGPAT2 AGPAT4 AGPAT5 AGPS AGT AIDA AIMP2 AIP AK2 AK4 AKIP1 AKR1A1 AKR1B1 AKR7A2 ALAS1 ALDH1A1 ALDH1L1 ALDH7A1 ALDH9A1 ALG3 ALG8 ALKBH4 ALOX5 ALOX5AP ALOXE3 ALPK3 AMBRA1 AMDHD2 AMOT ANAPC10 ANAPC5 ANGPT2 ANGPTL7 ANKRD17 ANKRD26 ANO10 ANO2 ANP32A ANXA4 ANXA5 ANXA6 ANXA7 AOAH AOPEP AOX1 AP1AR AP1S2 AP3B2 AP3D1 APAF1 APBB1 APEX1 APH1A APMAP APOBR APOL2 APOM APPBP2 APPL1 AQP1 ARCN1 ARFGAP2 ARFIP2 ARHGAP15 ARHGAP35 ARHGAP5 ARHGEF11 ARHGEF12 ARHGEF15 ARHGEF16 ARHGEF2 ARHGEF28 ARID1A ARID3A ARID4A ARIH1 ARIH2 ARL1 ARL2 ARL6IP1 ARL6IP4 ARMCX4 ARMH3 ARNT ARNT2 ARPC1A ARPC1B ARPC5L ARPP19 ARSA ART3 ASAH1 ASCC3 ASF1B ASH2L ASPM ASS1 ASTE1 ASTN1 ASXL1 ATF1 ATG101 ATG5 ATP11B ATP13A3 ATP1A3 ATP1B1 ATP1B3 ATP2A2 ATP2A3 ATP2C2 ATP5MC1 ATP5MC3 ATP5MJ ATP5PB ATP5PD ATP6AP2 ATP6V0B ATP6V0E1 ATP6V1B2 ATP8B2 ATR ATRN ATRX ATXN10 ATXN2 AURKA AVPI1 AVPR1A AZGP1 B4GALT2 B4GALT7 BABAM2 BACE1 BACH2 BAD BAG3 BAG6 BAHD1 BAIAP2 BAP1 BATF3 BAX BAZ2A BBS7 BBX BCAN BCL11B BCL2L14 BCL2L2 BCL3 BDH1 BDH2 BEX3 BHLHE40 BIRC5 BLCAP BLMH BLTP2 BLVRA BMI1 BNC1 BNIP3 BPNT2 BRAF BRD3OS BRD7 BRD8 BRF1 BRMS1 BRPF1 BRSK2 BSN BTBD1 BTN2A2 BUB1 BUB1B BUD23 BUD31 BZW1 C1D C1GALT1 C1GALT1C1 C1QBP C1orf174 C2CD5 C2orf68 C2orf72 C3orf18 C6 C9orf78 CA4 CAB39 CACNA1C CACNA1D CACNA2D2 CACNB3 CACYBP CADM1 CALCOCO1 CALU CAMK2N1 CAMLG CAMP CAMSAP2 CANT1 CAP1 CAPN11 CAPNS1 CARHSP1 CARM1 CARS2 CASK CASKIN2 CASP1 CASP10 CASP3 CASP9 CAST CAT CAVIN3 CBFA2T2 CBFA2T3 CBL CBLB CBR4 CBX3 CBX8 CCDC106 CCDC25 CCDC85B CCDC86 CCDC88A CCHCR1 CCNA2 CCND1 CCND3 CCNG1 CCR2 CCRL2 CCT4 CCT5 CCT7 CCT8 CD14 CD151 CD160 CD1E CD226 CD320 CD34 CD37 CD40 CD47 CD63 CD81 CD99 CDC20 CDC25A CDC25B CDC25C CDC27 CDC42EP1 CDC42EP2 CDC73 CDCA3 CDCA4 CDH11 CDH13 CDIP1 CDK1 CDK13 CDK2AP1 CDK4 CDK7 CDK9 CDKL1 CDKN1A CDKN1B CDKN2C CDKN3 CDO1 CDR2L CELSR1 CENPF CENPM CENPN CENPU CEP104 CEP162 CEP170B CEP295 CEP55 CEP85 CERK CETN3 CFAP46 CGGBP1 CHEK2 CHERP CHI3L1 CHIC2 CHL1 CHMP2A CHMP3 CHMP4A CHMP5 CHMP6 CHORDC1 CHPT1 CHRD CHRNA10 CHRNB1 CHST1 CHST11 CHSY1 CHTOP CIAPIN1 CIRBP CITED1 CKAP2 CKB CKMT2 CKS2 CLASRP CLBA1 CLCN6 CLEC16A CLEC1A CLEC3B CLIC1 CLIC5 CLN8 CLPB CLPP CLSTN1 CLTA CLTC CLUH CMA1 CMC2 CMTR1 CNDP2 CNNM1 CNNM2 CNOT3 CNOT7 CNOT9 CNR2 CNTN2 CNTNAP1 COA1 COA7 COASY COG2 COG7 COIL COL21A1 COL4A1 COL8A2 COL9A1 COL9A2 COL9A3 COLEC12 COLGALT1 COLQ COMMD10 COMMD4 COPA COPB2 COPE COPS4 COPS6 COPS7A COPS7B CORO1B CORO1C COTL1 COX15 COX16 COX17 COX4I1 COX6A1 COX6B1 COX7B COX8A COXFA4L2 CPA3 CPEB1 CPED1 CPNE3 CPSF1 CPSF6 CPTP CRABP1 CRABP2 CREBZF CREM CRH CRK CRLF3 CROT CRY1 CRY2 CRYBG2 CRYBG3 CRYZ CS CSDE1 CSE1L CSK CSPG5 CSPP1 CSRNP2 CSRP1 CST3 CTNNAL1 CTNNBIP1 CTNND1 CTNS CTPS1 CTSL CTSS CXCL1 CXCL8 CYCS CYLD CYP1B1 CYP2D6 CYP2E1 CYP4F11 CYP7A1 CYTH3 CYTH4 DAPP1 DARS1 DARS2 DAZAP2 DBF4 DBF4B DBR1 DCAF8 DCK DCLRE1C DCTD DCTN1 DCTN3 DCTN6 DCTPP1 DCXR DDHD2 DDOST DDX10 DDX23 DDX24 DDX39A DDX42 DDX46 DDX47 DDX5 DDX50 DDX56 DECR1 DEK DENND1B DENND2A DENND5A DENND6B DENR DEPDC5 DEPP1 DERA DERL2 DFFA DGKA DGKZ DHRS1 DHX16 DICER1 DIMT1 DIP2A DIPK1A DIPK2B DKC1 DKK1 DLD DLG1 DLG3 DLG5 DLGAP1 DLGAP5 DMAC2 DNAI2 DNAJA3 DNAJB1 DNAJB2 DNAJB5 DNAJC1 DNAJC17 DNAJC2 DNAJC28 DNAJC4 DNAJC9 DNALI1 DNMBP DNMT1 DNMT3A DNMT3B DNPH1 DOCK3 DOK4 DONSON DPEP2 DPF2 DPM2 DPP4 DPYSL2 DR1 DRAP1 DRC8 DSCAM DSTYK DTWD1 DTX3 DTYMK DUS4L DUSP1 DUSP12 DUSP3 DUT DYM DYNC1I1 DYNC1LI1 DYNC2LI1 DYNLRB1 DYRK4 E2F1 EBF2 ECD EDEM1 EDF1 EDN1 EDN3 EEA1 EEF1A1 EEF1B2 EEF1D EEF1E1 EEIG1 EFCAB14 EFR3B EGFL6 EHBP1 EIF1B EIF2B4 EIF2D EIF2S1 EIF3F EIF4A1 EIF4A3 EIF4EBP1 EIF4H EIF5 ELAC2 ELMO1 ELMO3 ELP1 ELSPBP1 EMC7 EMC8 EMID1 EML2 EML4 EMP3 ENDOU ENG ENO1 ENOPH1 ENOX2 ENTREP2 ENTREP3 EP400 EPB41L5 EPHB1 EPHB2 EPHX1 EPS8L2 ERBB2 ERCC5 ERCC6L ERG28 ERLIN1 ERLIN2 ERMAP ERN1 ERO1A ERP29 ESF1 ESM1 ESPL1 ETV1 EWSR1 EXD2 EXOC5 EXOSC9 EXT1 EXTL1 EYA3 EZH2 FABP5 FABP7 FADS1 FAM110D FAM111A FAM120A FAM13B FAM149B1 FAM162A FAM193B FAM216A FASTKD3 FAT2 FBLN2 FBLN5 FBXO21 FBXO41 FBXO5 FCGBP FDFT1 FDPS FERMT2 FERRY3 FEZF2 FFAR3 FGD6 FGF12 FGFR2 FGL2 FHIP2B FHL2 FHOD3 FIBP FIRRM FKBP1A FKBP3 FKBP4 FKBP5 FKRP FLOT2 FLRT1 FLT3LG FN3KRP FNBP1L FNDC3B FOLR3 FOXA2 FOXJ3 FOXP3 FPR3 FRAT1 FRMD4A FRMPD1 FRY FRZB FSTL1 FTSJ1 FUT8 FUT9 FYN G3BP1 G3BP2 GABPB1 GABRB1 GABRD GAD1 GAD2 GAGE1 GAL3ST1 GAL3ST4 GALE GALNT11 GALNT12 GATAD2A GCC2 GCDH GCKR GCNT3 GDAP1L1 GDE1 GDI1 GDPD3 GEMIN4 GET1 GFER GFUS GGH GGNBP2 GGT5 GIMAP4 GIN1 GINS1 GIPC1 GJA4 GJA5 GJC1 GJC2 GLB1L GLE1 GLI3 GLOD4 GLRX3 GLRX5 GLT8D1 GMDS GMEB1 GMFB GMFG GMNN GMPPA GMPR GMPS GNA11 GNAI2 GNAS GNB2 GNE GNG12 GNL3 GNL3L GNPDA1 GNRH1 GOLGA4 GOLGA5 GOLIM4 GOLPH3 GOLPH3L GON4L GOT1 GPAA1 GPATCH1 GPI GPLD1 GPN3 GPR132 GPR137 GPR137B GPR153 GPR22 GPR3 GPR37L1 GPR87 GPRASP3 GPRIN2 GPX1 GRAMD4 GRAP GRB7 GRIA1 GRIK2 GRK5 GRN GRSF1 GRWD1 GSDMB GSPT1 GSTA4 GSTZ1 GTF2E2 GTF2H5 GTF3A GTF3C5 GTPBP2 GTPBP4 GTPBP8 GUK1 GYPC GZMH H1-2 H2AC6 H2AZ1 H2BC21 H6PD HABP4 HACD3 HADH HAL HARS1 HARS2 HAT1 HBP1 HCFC1 HCFC2 HDAC1 HDAC3 HDAC6 HDC HDGFL3 HEATR1 HEATR6 HERC3 HES2 HIF3A HIGD2A HJURP HLTF HMG20B HMGB1 HMGB2 HMGCR HMGCS1 HMGN2 HMMR HNRNPA0 HNRNPA2B1 HNRNPA3 HNRNPAB HNRNPDL HNRNPF HNRNPH1 HNRNPH3 HNRNPK HNRNPM HNRNPR HNRNPUL1 HOMER3 HOOK1 HOXB2 HOXB7 HOXC11 HOXC8 HPCA HPR HPSE HR HS6ST1 HSD17B10 HSD17B11 HSD17B14 HSD17B2 HSD17B3 HSD17B8 HSDL2 HSF2 HSF4 HSP90AA1 HSP90B1 HSPA14 HSPA4L HSPA6 HSPA8 HSPB1 HSPB8 HSPD1 HSPE1 HSPH1 HTATSF1 HTN3 HYAL3 HYI IARS1 IARS2 ICAM3 ICE2 ICMT ICOSLG IDH1 IDH3G IDUA IFNAR1 IFT22 IFT25 IFT56 IGF1 IGF1R IGF2BP2 IGFBP3 IKBKG IKZF3 IL10 IL11 IL13RA1 IL1R1 IL27RA IL4R ILK IMP3 IMPA2 IMPDH2 ING2 INPP1 INPP5B INPP5J INTS15 INTS5 INTS8 INTS9 IPO5 IQCE IRF8 IRX4 ISG15 ISLR IST1 ISYNA1 ITFG1 ITGA2 ITGA4 ITGA9 ITGAE ITGAL ITGAM ITGB1BP1 ITM2B ITPKA ITPKB ITPR3 ITSN2 JADE1 JADE3 JAK3 JARID2 JHY JMJD1C JMJD6 JOSD1 JPH2 JPT1 JRKL JTB JUN KANK2 KANK3 KANSL2 KARS1 KAT2A KAT6A KAT7 KCNA5 KCNH6 KCNJ2 KCNJ3 KCNJ8 KCNK12 KCNMB3 KCNMB4 KCTD15 KCTD20 KDELR1 KDM3A KDM3B KDM4B KDM4D KDM6B KDSR KEAP1 KERA KHDRBS1 KHDRBS2 KHSRP KIAA0513 KIDINS220 KIF15 KIF1A KIF20A KIF20B KIF23 KIF2A KIF2C KIFC1 KIRREL1 KLF11 KLF12 KLF3 KLF4 KLF5 KLF6 KLF7 KLF8 KLHDC2 KLHDC3 KLHL22 KLHL24 KLHL26 KLK6 KMO KNL1 KPNB1 KRCC1 KREMEN2 KRT10 KRT18 KRT32 KRT5 L2HGDH L3MBTL1 LAMA2 LAMB1 LAMTOR2 LAP3 LAPTM5 LARP1 LBP LBR LCOR LDB2 LDHA LDHB LDLRAP1 LETM1 LGALS1 LGALS8 LGI1 LHCGR LIMA1 LIMD1 LIN37 LIPA LLGL1 LLGL2 LMCD1 LMF2 LMNB2 LPAR1 LPGAT1 LPIN2 LRIG2 LRP10 LRP6 LRPAP1 LRRC32 LRRC8B LRRFIP2 LRRK1 LSM2 LSM3 LSM4 LSM5 LSM6 LSM8 LST1 LTA4H LTB LTBP2 LTBP4 LUC7L2 LUM LY9 LYPLA1 LYRM1 LYRM4 LYZ MACROD1 MAD2L1 MADD MAGOH MAK MAML1 MAN1A1 MAN1A2 MAN2B1 MAN2C1 MANBA MAP2 MAP2K3 MAP3K4 MAP4K3 MAPK10 MAPK1IP1L MAPK6 MAPK9 MAPKAP1 MAPKAPK2 MAPRE2 MAPRE3 MARCKS MARCKSL1 MARK1 MAT2A MAT2B MATN1 MATR3 MAU2 MAX MBNL1 MBOAT7 MC4R MCF2 MCM2 MCM3 MCM6 MCOLN3 MCPH1 MCRS1 MCTP2 MCTS1 ME1 ME2 MEAK7 MED13 MED15 MEPCE MEST METRN METTL17 METTL22 METTL2B MEX3D MFN1 MGAT2 MGAT3 MICALL1 MID1IP1 MID2 MIER2 MIF MIS12 MIS18A MKI67 MKNK1 MKNK2 MKRN2 MKS1 MLEC MLH1 MLLT11 MLPH MLST8 MMD MMP2 MMP24 MMP27 MMRN2 MOCS1 MOG MOGS MON2 MPC2 MPG MPHOSPH9 MPI MPP2 MPRIP MPV17 MPZL1 MRE11 MRM3 MRPL12 MRPL13 MRPL15 MRPL16 MRPL17 MRPL19 MRPL20 MRPL23 MRPL24 MRPL3 MRPL33 MRPL35 MRPL39 MRPL42 MRPL48 MRPL58 MRPS12 MRPS16 MRPS2 MRPS28 MRPS34 MRPS7 MRTO4 MSH3 MSN MSRB2 MTA1 MTCH2 MTCL2 MTERF3 MTG1 MTHFD1 MTNAP1 MTOR MTR MTX2 MUC5B MUL1 MVP MYBL1 MYBPH MYC MYCBP MYCT1 MYD88 MYG1 MYL6 MYO1D MYO1F MYO5A MYO6 MYO9B MYOF MYT1 MYT1L MZT2A N4BP3 NAA15 NAAA NABP1 NACA NACAD NACC2 NAP1L1 NAPG NCAPG2 NCAPH NCAPH2 NCBP1 NCF2 NCK2 NCOA3 NCOA6 NCR3 NCS1 NDC80 NDEL1 NDN NDRG4 NDUFA1 NDUFA3 NDUFAB1 NDUFB1 NDUFB3 NDUFB7 NDUFB8 NDUFS1 NDUFS2 NDUFS8 NEB NECAB2 NECTIN1 NECTIN2 NEIL3 NEK1 NEK2 NELFB NEMP1 NEURL1 NFE2 NFE2L2 NFIB NFKB1 NFKBIE NFKBIL1 NGDN NHERF2 NHLH2 NHP2 NIP7 NIPBL NIPSNAP1 NIT1 NIT2 NME3 NME5 NMI NNT NOAZFP NOC3L NOCT NOL11 NOL12 NOL6 NOLC1 NOP2 NOP53 NOP56 NOSIP NOTCH4 NOVA2 NPAS2 NPDC1 NPM3 NPR1 NPTX2 NPY NQO1 NRCAM NRIP1 NSD2 NSMF NSUN3 NSUN5 NSUN6 NT5DC2 NTRK3 NUBP2 NUCB1 NUCB2 NUCKS1 NUDCD3 NUP133 NUP160 NUP188 NUP205 NUP42 NUP54 NUP58 NUP62CL NUP85 NUP88 NVL NXF1 NXN OAS2 OAZ2 OBI1 ODC1 OFD1 OGDHL OGFOD3 OGN OPA3 OPRL1 OR12D2 ORAI2 ORC2 ORMDL2 OSER1 OSGIN2 OSMR OSTM1 OTUD3 OVOL2 OXA1L OXLD1 OXSM OXSR1 P2RX1 PACSIN2 PAFAH1B1 PAFAH1B3 PAICS PAK4 PAN2 PAPSS2 PARL PARN PARP11 PARP12 PARP2 PARP8 PASK PATZ1 PBK PCBD1 PCCB PCDH1 PCDH7 PCDH8 PCDHB6 PCGF1 PCK2 PCLAF PCMT1 PCNA PCNP PCNX1 PCOLCE PCSK1 PCSK1N PCSK2 PCYT1B PDCD5 PDE1B PDE3A PDE4A PDGFRL PDHB PDPN PDPR PDS5A PDSS1 PEA15 PEBP1 PELI1 PELO PENK PEPD PES1 PEX12 PFKP PFN1 PFN2 PGAM1 PGM3 PGP PGPEP1 PGRMC1 PHB1 PHF20 PHGDH PHKG2 PHTF2 PIAS4 PID1 PIGA PIGL PIH1D1 PIK3C2B PIK3R4 PIN1 PIP4K2B PITPNA PITPNB PITPNC1 PKIA PKM PKMYT1 PKN1 PKP2 PKP4 PLA2G4A PLA2G7 PLA2R1 PLAAT3 PLAU PLCH1 PLCH2 PLCL2 PLCXD1 PLD2 PLEKHA5 PLEKHB2 PLEKHF1 PLIN2 PLOD1 PLPP1 PLXNB3 PMM1 PMM2 PMP2 PMP22 PMPCB PMS1 PMVK PNP PNPO POFUT2 POGK POLA2 POLD1 POLDIP2 POLQ POLR2A POLR2F POLR2H POLR2I POLR2J POLR2K POLR2L POLR3B POLR3C POLR3E POLR3F POLR3K POLRMT POMGNT1 POMP POP4 POP5 PORCN POU6F1 PPA1 PPA2 PPARA PPDPF PPFIA3 PPFIA4 PPIA PPIE PPIP5K1 PPP1CA PPP1CC PPP1R12A PPP1R14B PPP1R26 PPP1R37 PPP1R3C PPP1R7 PPP2CA PPP2CB PPP2R2A PPP2R3C PPP2R5D PPP2R5E PPP6R2 PRAMEF10 PRC1 PRDM1 PRDX1 PRDX2 PRDX3 PRDX4 PRELID3A PREP PREPL PRG4 PRICKLE3 PRIM1 PRIM2 PRKACA PRKAG1 PRKCSH PRKD1 PRMT1 PRMT2IP PRMT5 PROM1 PRP4K PRPF3 PRPF39 PRPF4 PRPF40A PRR14 PRR3 PRR36 PRR7 PRSS12 PRSS16 PRSS3 PRUNE1 PRUNE2 PSAP PSD PSEN2 PSIP1 PSMA3 PSMA4 PSMA5 PSMB1 PSMB2 PSMB3 PSMB4 PSMB5 PSMB8 PSMC2 PSMC3IP PSMD13 PSMD14 PSMD2 PSMD3 PSMD4 PSMD9 PSME1 PSME2 PSME3 PSMG1 PSMG2 PSORS1C2 PTBP1 PTBP2 PTCD1 PTCD3 PTDSS1 PTGDS PTGES2 PTK2B PTMA PTMS PTPN1 PTPN12 PTPN2 PTPN21 PTPRC PTPRK PUF60 PUS7 PWP1 PXDN PXMP2 PXMP4 PYGL QTGAL R3HDM2 R3HDM4 RAB1B RAB27A RAB27B RAB4B RAB5IF RABAC1 RABIF RACK1 RAD1 RAD23A RAD54L RAD9A RAE1 RALA RALGAPB RALGDS RALGPS2 RALY RALYL RAN RANBP2 RANBP6 RAP2B RAPGEF3 RAPGEF4 RASAL1 RASAL2 RASL10A RASL12 RASSF1 RB1 RBBP4 RBBP7 RBM14 RBM23 RBM26 RBM28 RBM38 RCBTB2 RCC1L RCHY1 RCN3 REEP5 REM1 RER1 RETREG1 RETREG2 REXO2 RFC2 RFC3 RFC5 RFNG RFPL2 RFTN1 RFWD3 RFX3 RGCC RGP1 RGS17 RGS19 RGS2 RGS20 RGS3 RGS9 RHEB RHOA RHOC RHOF RIBC2 RIPK1 RMC1 RNASE6 RNASEH2A RND3 RNF11 RNF111 RNF14 RNF167 RNF19A RNF220 RNF4 RNF40 RNF5 RNF7 RNH1 RNMT RNPEPL1 RNPS1 ROGDI RORC RPA1 RPA2 RPAP3 RPH3AL RPIA RPL10A RPL14 RPL18 RPL19 RPL23A RPL24 RPL26 RPL27A RPL28 RPL31 RPL35A RPL36 RPL36AL RPL37A RPL38 RPL39L RPL41 RPLP0 RPLP1 RPS12 RPS13 RPS14 RPS2 RPS20 RPS23 RPS27 RPS27A RPS4Y1 RPS6KA1 RPS6KA6 RPS8 RPS9 RPSA RRAGA RRM1 RRP15 RRP1B RRP9 RRS1 RSU1 RTCB RTN1 RTN2 RTN3 RTRAF RUSC1 RUVBL1 RUVBL2 RWDD3 RYR2 S100A11 S100A13 S100A4 S100A8 S1PR1 SACS SALL2 SAP18 SAP30 SAR1B SAXO6 SAYSD1 SBSPON SCAMP2 SCAMP3 SCAMP4 SCAND1 SCARB1 SCARF1 SCGB1D2 SCML2 SCN2B SCN3B SCN4A SCNN1A SCP2 SCRN1 SDHA SDHB SEC11A SEC14L5 SEC23A SEC23IP SEC24C SEC31A SEC61G SEC63 SECTM1 SEH1L SELENBP1 SEMA4D SEMA4G SEPHS1 SERBP1 SERINC5 SERPINA7 SERPINB13 SERPINE2 SERPINH1 SERPINI1 SET SETD1A SETD5 SF3A3 SFXN1 SGK1 SGMS1 SH2B2 SH2D3A SH3BP1 SH3BP2 SH3GL3 SH3GLB1 SH3TC2 SHB SHISAL1 SHLD2 SHMT1 SHOC2 SIAH1 SIAH2 SIGLEC7 SIGLEC8 SIRT2 SIRT4 SIRT5 SIVA1 SKAP2 SKP1 SKP2 SLAMF1 SLAMF8 SLC11A2 SLC12A9 SLC15A2 SLC15A3 SLC16A4 SLC19A1 SLC19A2 SLC1A5 SLC25A15 SLC25A22 SLC25A28 SLC25A37 SLC25A44 SLC25A5 SLC25A6 SLC27A3 SLC2A6 SLC30A9 SLC35A1 SLC35A5 SLC35B1 SLC37A4 SLC38A10 SLC38A2 SLC38A7 SLC3A2 SLC41A3 SLC43A1 SLC44A1 SLC44A4 SLC47A1 SLC52A2 SLC67A1 SLC67A2 SLC6A16 SLC7A1 SLC7A4 SLC7A5 SLC8A2 SLCO2A1 SLCO3A1 SLIRP SLITRK3 SLK SLPI SMARCC1 SMARCD3 SMARCE1 SMC2 SMC4 SMG5 SMO SMS SNRNP40 SNRPA SNRPA1 SNRPB SNRPB2 SNRPD1 SNRPF SNRPG SNRPN SNUPN SNW1 SNX1 SNX13 SNX16 SNX17 SNX2 SNX24 SNX5 SNX6 SNX7 SOAT1 SORBS3 SOS1 SOSTDC1 SOX3 SOX4 SOX5 SP100 SP4 SPAG5 SPAG6 SPATA20 SPATS2L SPCS1 SPDL1 SPEN SPG21 SPI1 SPIDR SPON2 SPR SPRY1 SPTAN1 SPTBN4 SPTBN5 SPTLC2 SPTSSA SRD5A1 SRGAP3 SRM SRP72 SRSF1 SRSF3 SRSF7 SSH3 SSNA1 SSX7 ST3GAL1 ST3GAL2 ST8SIA3 STAMBP STAP1 STARD5 STAT6 STIL STK16 STK25 STK4 STMN1 STON1 STRADA STRAP STUB1 STX10 STX11 STX1A STX2 STX4 SUB1 SULT1B1 SUOX SUPT16H SUPT5H SUV39H1 SUZ12 SV2A SYMPK SYN1 SYNCRIP SYNE1 SYP SYPL1 SZRD1 TAB2 TACC3 TAF10 TAGLN3 TALDO1 TANK TAOK2 TARBP1 TASL TASOR2 TBC1D13 TBC1D5 TBC1D8B TBCB TBCCD1 TBCD TBKBP1 TBL1X TBL1XR1 TBL2 TBP TBX19 TBX5 TBX6 TBXA2R TCAF1 TCEA1 TCEAL2 TCEAL4 TCERG1 TCF20 TCF4 TCF7L1 TCF7L2 TCIM TCP11L1 TDP1 TEAD4 TECR TEF TENT4A TERF1 TERF2IP TES TEX10 TEX30 TFAP2A TFAP4 TFB1M TFDP1 TGFBI TGM2 TGS1 THAP11 THG1L THUMPD1 THY1 TIMCC TIMELESS TIMM10 TIMM13 TIMM23 TIMM9 TIMP2 TIPIN TJAP1 TJP1 TLE3 TLE5 TLR5 TM9SF2 TMBIM1 TMBIM6 TMCO1 TMCO6 TMED1 TMED2 TMED3 TMEM100 TMEM109 TMEM123 TMEM126B TMEM134 TMEM135 TMEM147 TMEM151B TMEM160 TMEM183A TMEM184B TMEM214 TMEM222 TMEM254 TMEM259 TMEM45A TMEM50A TMEM50B TMEM53 TMEM62 TMEM97 TMEM9B TMPO TMPRSS3 TMSB10 TNF TNFRSF10D TNFRSF11A TNFRSF17 TNFRSF21 TNFRSF9 TNFSF9 TNRC6B TOMM34 TOMM70 TOP2A TP53 TP63 TP73 TPI1 TPM1 TPP1 TPX2 TRA2B TRAF1 TRAF3IP3 TRAF5 TRAK2 TRAM1 TRANK1 TRAPPC11 TRAPPC4 TRAPPC9 TREM2 TRIAP1 TRIB2 TRIB3 TRIM15 TRIM21 TRIM26 TRIM28 TRIM31 TRIM32 TRIM45 TRIM62 TRIP10 TRIP11 TRIP12 TRIP13 TRIP6 TRIT1 TRMT11 TRMT112 TRMT1L TRNAU1AP TRPC4 TRPM1 TRPM4 TSFM TSGA10 TSKU TSLIG3A TSN TSPAN13 TSPAN15 TSPAN3 TSPAN4 TSPAN6 TSPAN9 TSPYL1 TSPYL5 TTC12 TTC19 TTC27 TTC38 TTK TTLL1 TTLL5 TTPAL TTYH1 TUBA4A TUBB TUBB2B TUBB6 TUBG1 TUBGCP3 TULP3 TUT4 TXN TXNDC9 TXNL4A TXNRD1 TYMS TYRP1 TZMP1 U2AF2 UBA3 UBA52 UBAP1 UBAP2L UBE2A UBE2C UBE2I UBE2J1 UBE2L6 UBE2N UBE2S UBE2Z UBE3C UBL3 UBP1 UBTD1 UBXN1 UBXN6 UCHL3 UCN UGCG UGDH UGGT2 UNC119B UNC13A UNC13B UNC5B UNC5C UPF2 UPF3A UQCC1 UQCR10 UQCRC1 UQCRQ URB2 URM1 USF2 USO1 USP10 USP16 USP18 USP22 USP27X USP33 USP34 USP47 USP48 USP49 USP7 USP8 USP9X UTP11 UTP14A UTP18 UXS1 VAPA VAPB VAT1 VBP1 VCP VDAC1 VDAC3 VEGFD VIM VIPAS39 VIPR2 VPS11 VPS26A VPS26C VPS35 VPS4A VPS51 VPS53 VPS54 VRK2 VRK3 VTN WARS1 WASHC4 WBP1L WBP4 WDCP WDR1 WDR12 WDR13 WDR19 WDR3 WDR4 WDR43 WDR44 WDR47 WDR6 WDR82 WDTC1 WIPF1 WIPF2 WLS WSB2 XBP1 XCL1 XPA XPO1 XPO6 XRCC4 XYLT1 YAF2 YBX1 YEATS2 YIPF3 YKT6 YLPM1 YME1L1 YPEL5 YTHDC1 YTHDF1 YTHDF3 YWHAQ ZBP1 ZBTB22 ZBTB44 ZBTB7A ZC2HC1C ZC3H3 ZC4H2 ZDHHC24 ZDHHC4 ZDHHC6 ZDHHC7 ZER1 ZFAND6 ZFP36 ZFP37 ZFP64 ZFR ZKSCAN1 ZKSCAN8 ZMAT5 ZMYND10 ZNF112 ZNF117 ZNF133 ZNF135 ZNF154 ZNF174 ZNF185 ZNF189 ZNF222 ZNF225 ZNF234 ZNF235 ZNF248 ZNF267 ZNF281 ZNF33B ZNF395 ZNF419 ZNF440 ZNF442 ZNF518A ZNF529 ZNF536 ZNF571 ZNF623 ZNF629 ZNF669 ZNF706 ZNF74 ZNF76 ZNF79 ZNF84 ZNHIT1 ZNHIT2 ZSCAN31 ZSWIM8 ZWINT ZXDC
